Source: Rummagene, which extracts columns of genes from supplementary tables. Genes are given as human symbols even where the study used another organism, and not in the table's order.

Genes (16): AR ATP1A3 C9orf72 DCTN1 GRN HTT NOTCH3 PRKN PSEN1 RFC1 SLC20A2 SOD1 TBK1 VAPB VCP WDR45
Column: v1.xml-Table_2-Gene

Paper: PMC13648039
